Paper: PMC11840178
Gene lists read by software from the paper's tables and supplementary files (Rummagene). Names were converted to human gene symbols, whatever the organism studied; row order is not kept.

Column: main.nxml-Table_3-Criterion_2
Genes (6): POLR3F, POLR3G, CKLF, MIEN1, POLR3E, CD82
